Source: Rummagene, which extracts columns of genes from supplementary tables. Genes are given as human symbols even where the study used another organism, and not in the table's order.

Genes (7): GAPDH COL6A1 COL3A1 COL1A1 COL5A1 COL4A1 COL2A1
Column: sj-docx-1-cll-10.1177_09636897221084354.docx-0-Gene_name
Caption: sj-docx-1-cll-10.1177_09636897221084354 – Supplemental material for A Robust and Highly Efficient Approach for Isolation of Mesenchymal Stem Cells From Wharton’s Jelly for Tissue Repair  Click here for additional data file

Paper: PMC8943591
